Gene lists read by software from the paper's tables and supplementary files (Rummagene). Names were converted to human gene symbols, whatever the organism studied; row order is not kept.

Genes (1697): LY75, PREX1, FBXL19, FERMT1, TTYH3, ASCC3, NUDT11, OR2I1, ITGB2, PLK2, BMF, NCEH1, SHMT2, TDG, CCN4, TAP1, BAX, CCNE1, TCAF2, KLHL42, OXCT2, RGS19, ASGR2, PPP1R17, SLC1A2, POC1A, ASAP1, COL3A1, MAGED1, MMP13, IL18, AURKA, TBC1D10C, MANF, ACTR3, LMNB2, C17orf107, LIPN, FAM167A, CCR4, TMEM154, KCNN4, SHISA2, CYTH4, SLCO5A1, HLA-DRA, PLEK, CDX1, CDCP1, BICD1, CD82, PTGDR, CDC42SE1, TMEM191C, IL1RN, RUNX2, ALCAM, CACNA1E, DUSP2, MAPKAPK2, ITGB8, PAPSS2, DONSON, SLC31A1, FANCD2, LMAN1, UCK2, SLC11A1, CLDN14, HELLS, KIF2C, RUNX3, NLRP2, PDLIM3, GDNF, HLA-DQA1, RUFY4, CYTL1, ADAM28, CASS4, SPAG5, NAT14, MICAL2, TNFRSF1B, NLRC3, TWSG1, GTSF1, GNA13, BCL3, HAPLN3, SELPLG, CD93, ZDHHC20, CD44, SMC2, BARX1, ATP6V0B, CASP5, CCDC88A, LYZ, HAGHL, ROS1, CD86, TFEC, ITGA2, DIAPH3, SPTY2D1, TYMP, LILRA5, FZD1, FAM91A1, PMAIP1, ZNF469, ANKRD22, LRG1, ERN1, C12orf75, PCDH17, CYBA, CLEC2D, LOXL2, CCL4, OPRL1, CENPA, POGLUT2, HYLS1, ST14, PTGS2, PDLIM4, RASAL3, KCNK9, CAMK1G, KCNAB2, MMP14, IL23A, CORO1A, FUT7, CH25H, SLC38A5, TNFSF11, MMP10, KIF24, LAMP3, MNMIP1, RASGRP3, CHSY1, CXCR6, CENPW, CD3G, RDH8, KIF11, SKA3, RELL2, VAT1L, TBC1D8B, MMP11, RAB23, NCS1, OCSTAMP, BMP2, KCNA3, RRM2, SERPINB7, WDHD1, TCIRG1, LYSMD2, GAP43, RELT, PLIN3, SINHCAF, RHEBL1, P3H1, AUNIP, TRIM36, MMP3, CREB5, BNC1, SERPINA1, CKAP2, GEN1, CTSB, DRAXIN, GCA, SERPINB9, SEC23A, TMEM217, PDLIM7, CD5, TOR4A, PRAC1, IKZF1, BIRC5, SLC7A11, KIAA1549L, OSM, RNF149, NCCRP1, APOBEC3G, E2F1, P4HA3, HLA-DOA, TGFBR1, DNAJC12, ICOSLG, UNC5B, NUP210, CXCR4, SMOX, FOSL2, NLRP7, ARPC5, ORC6, COL6A3, PSRC1, TES, GPSM3, CCL18, RAC2, PAG1, CRACD, CNN2, BMAL2, HAS2, TLR10, DISP2, CCL8, CXCL6, CEP135, LOC124901872, ORAI2, CLEC7A, ETV7, PCNA, DNA2, STX3, SCIMP, IL24, WFDC2, CDT1, MTHFD1L, DEPDC1, UBE2S, NIBAN1, IL4R, PLK1, AGAP2, NOD2, FHAD1, CD274, MS4A14, ARSB, MYCL, FNDC10, CEP170, DDX60L, SLC36A4, FN1, RASSF5, TFPI2, BCL11A, CAPZA1, BCAT1, DACT1, SPAG4, ITPRIP, HMGB3, ADORA2B, PIK3CG, SPOCD1, AOAH, CD72, GTSE1, ECT2, C1QL2, TRIP13, ST8SIA4, ZWILCH, EVA1A, ANPEP, HS3ST1, MPZL3, CREB3L3, AMPD3, ADAMTS6, MYBL2, HIF1A, ABCG1, TRPV2, CHST2, HS6ST2, TULP1, SLC20A1, CCL7, SHROOM2, ATP13A3, TCF7, CD276, GPR161, BCL2L14, LRRC25, ARMC9, CEACAM3, MEIS3, SOX4, KCTD17, KIF14, TNFRSF12A, LAMC3, TREML2, GPR171, SLC16A3, MZT1, FERMT3, SEPTIN3, AK5, CARD11, PHLDA1, DTL, BICDL1, RAB13, AMZ1, SLAMF9, LAYN, BARD1, CSF2RB, THEMIS2, SLC6A11, MYO1F, CRLF3, RIPK2, S100A12, TG, FCAR, ADTRP, RMI2, ABHD17C, BCL2A1, MND1, NCF1, LAPTM5, IKZF3, WDFY4, PPAT, ABCC3, CSK, POSTN, KRT3, FCRLA, FBN2, TMEM156, DKK3, RPS6KA1, CLXN, KRAS, F2RL1, FSD1L, LILRB2, RMI1, CXCL10, PLXNC1, SUCNR1, SPDL1, TMEM52B, ADAT3, PHACTR1, SIX2, SEZ6L2, PTK7, SAT1, LY6H, EEF1AKMT4, AREL1, MCM4, GZMB, SELL, MMP9, TPBGL, CENPF, SPINDOC, POLE2, ZNF267, APBA2, KCNJ6, ADGRE1, PGM2L1, CDC25A, GPR183, MREG, HMOX1, SLA, ITGB3, GLIPR1, METTL1, KCNJ15, CDCA2, MAD1L1, OSTC, PRR5L, E2F8, COL22A1, TLR8, TYMS, CD79A, SPIN4, FSCN1, CXCR3, FKBP7, NFE2, MCOLN2, PI15, DOCK5, PPEF1, HOMER3, GPR68, CCL20, SBSN, COTL1, CD84, ARHGAP9, FANCI, PPP4R4, GINS1, RFLNB, ZSWIM4, COL10A1, UBE2C, SAMD9, GJA1, MBP, DNAJC5B, PI4K2B, DENND2B, LTB, ACAN, TSPAN5, BRCA1, TNF, NEK2, PTPN1, IER3, CIITA, CD207, ZNF367, IL19, ST6GAL2, LST1, IL13RA2, B4GALNT3, PTAFR, ENTHD1, SPINK1, NSUN7, E2F2, TRPC4, RAB31, CD177, IL1B, CAPSL, CHSY3, FKBP10, PPM1E, IL6R, CD53, PRDM1, SIRPB1, TCEAL7, FPR2, FSD1, SNX20, PRSS21, IL11, HS3ST3A1, CHD1, ALOX5AP, CDC6, PPFIA2, DOT1L, TMEM158, ADAMTS4, P2RY8, ATP2A3, CDCA5, PEAK3, DSE, LCP2, CCDC150, FPR1, HOXB9, APOBEC3A, TIPE1, EPOP, C17orf100, COXFA4L3, CTLA4, ITGA5, CHRNA5, SCARF2, HHIPL1, WDR76, CIP2A, APOBEC3B, SRGN, CTSH, SPP1, KLF16, CKAP4, OLFML2B, PRMT6, STRIP2, SSX2IP, SAPCD2, TROAP, PRR7, AKAP6, CSGALNACT1, LYN, KIRREL2, KYNU, MFSD12, ASPHD1, ZMYND15, MSC, CD300E, SGO1, HOMER1, MS4A6E, LAMB4, EZH2, NDP, JAML, NAMPT, CACNA1C, GAS2L3, QPCT, TRIB3, WNT2, PSMB9, GPR3, IL4I1, SOAT1, TEDC2, HSPH1, ZBTB32, IRF5, ZNF486, ATP2B1, HAMP, RAMP1, VCAM1, ARHGAP25, PIMREG, PPT1, MB21D2, WNK3, SLC9A7, CDC20, ESPL1, ERO1A, MAPK13, C5AR1, ATAD5, TNFRSF10A, UGT3A2, MELK, SMCHD1, LIMD2, TLE4, HOXD13, H2BC9, TIGIT, IFNLR1, RALGPS2, PPP1R18, ZNF710, DAPP1, PSD3, MSANTD3, ZNF93, H2AX, GPR25, B2M, NPC1, B3GNT3, TMEM51, ERMN, FGFR4, BAZ1A, ACOT11, CBLN2, CXCL1, PRMT8, TGFBI, COL24A1, DCSTAMP, CENPL, EVI2A, RAD54L, MRPS24, CSF3, CLEC19A, PDCD1LG2, N4BP2, SMCO4, EPHX4, NUF2, S100A9, PKM, SYT5, LACTB, VMP1, RASSF2, CDK1, BNC2, FASLG, ETV1, SGTB, TNFSF15, MAD2L1, ENO2, HCK, DUSP5, DYRK2, TMED3, TMEM87B, ARHGAP30, GAL3ST4, RCC2, CST6, GALNT6, WDR62, RAB5IF, BMP1, CXCL3, LAMA1, PROK2, CANT1, CXCL13, TREM2, CDKN2D, KLHL2, PKMYT1, CKAP2L, PPFIBP1, MBOAT7, GDF15, CD52, SGPP2, RAB34, PLAC8, RGL4, KNL1, RPL22L1, MGAT4A, GAPT, RGS4, AGPAT4, PGM2, CHST6, CCNF, NFAM1, MAN2A1, INCENP, CST7, CA12, ZC3H12D, SNAPC1, GPX7, ADAMTS3, MARCKSL1, CKS2, IL17RB, HSD17B6, HS3ST3B1, TDO2, CDCA4, TBC1D2, MYO1G, C4orf46, CLEC4E, GNPTAB, GPR19, TMSB15A, DOK2, RAB27A, GPR65, P2RY14, STIL, MARCKS, PIK3AP1, NLRP12, NIBAN2, LITAF, MYBPC3, HLA-DMB, NAT1, ACY3, SLC7A5, SYN1, LIMK2, FAM20C, DRC11, MINAR1, POLR3D, NT5DC2, PTPRN, NEFM, SBNO2, C1orf54, TIFA, KIF15, HLA-DRB1, UPP1, BLK, P4HA1, HKDC1, GRAMD1A, KCNJ10, BIN2, TNFRSF9, GJA5, LILRA4, CD247, ZDHHC19, LILRB4, BLM, CLEC5A, DNAH11, BGN, EXO1, BRSK1, SPHK1, TCF19, ZFYVE16, GALNT5, ABTB3, TACC3, EME1, BATF3, LOC400499, BCOR, RIPOR2, SMIM13, FAM78A, IKBIP, SLC17A9, MYO9B, VASH1, GBP6, CMTM6, NEIL3, DNAJC9, SLC25A37, CXCR1, ZWINT, CD300LB, NDE1, IGLON5, S100A3, LRFN5, FFAR2, FHL3, BIRC3, APOBR, TMEM119, KLRB1, UNC13D, ISG20, HCAR3, SLC22A4, MSX2, S1PR3, OPN3, PDGFA, MDGA1, PAEP, PTPN7, IL1RAP, PTPRE, CEP55, HASPIN, PDE4B, CENPK, ZBP1, AHR, CYLD, DOCK8, UHRF1, NLRP3, CDCA7, FLVCR2, MKI67, HRH2, HTR1B, CGAS, NFKB1, CCDC85C, CCDC102B, SPATS2, LILRB1, NIN, TGFB1, PALD1, TNFRSF10C, IL21R, LMO7, OXTR, AMPD2, STXBP5, CCBE1, RUMY2, LEF1, IKBKE, LKAAEAR1, SDS, MMP8, MPO, AOC1, SH2D2A, DOCK4, MERTK, FOXL1, SERPINE1, NLRP6, GNB3, RAD51, BDNF, SLC6A13, JAKMIP2, CSF3R, EPYC, TMEM263, CPNE5, MCM10, SLAMF7, PODNL1, KIF23, RASGRP1, TRPC3, SLC6A6, MMP12, AQP9, CENPH, SPRED1, SLC38A1, PLK4, NETO1, LAG3, GCH1, ALOX5, SLC22A1, UCN2, CCNB2, MFAP2, FZD3, UBE2T, COL5A2, SACK1D, GMNN, TK1, GPX8, C18orf54, SPC24, CD80, SLC30A7, OIT3, BCL2L11, LXN, ANGPT2, RUBCNL, NCAPH, TYROBP, PIK3CD, FOXF2, BUB1B, PAPLN, LILRB3, ZNF281, CRTAC1, ENPEP, HSPA6, CCNJL, SLC46A2, PELI1, MPZL2, TRAF3IP3, FAS, TMEM233, PRKCB, COL7A1, ORC1, TSHZ3, RIBC2, MEFV, BDKRB1, STMN1, RACGAP1, RGS18, RTKN2, APCDD1L, VAMP8, AURKB, MTHFD2, CCL1, NUP58, AGMAT, SNAI1, SLC2A6, ENTPD7, TMPO, SOWAHD, C5orf34, CXCR2, SH2B2, LMNB1, HAS1, FRMD6, P2RY2, ADGRG5, SP140, KCNMB1, HJURP, RTN4RL2, CAPG, SLC25A24, MT1F, SEPTIN6, PTPN22, NCAPD2, SLAMF6, PCLAF, MACROH2A2, TTK, MLLT11, CST1, DENND1C, SASH3, ITK, CCL3L3, H2AZ1, CCR2, ATP6V1G1, GJB2, CYTIP, LINGO3, TSPAN11, TMEM132A, KMO, BMP8B, PSD4, DGKH, SLC16A10, SLC25A19, POLQ, IER5, NCF2, PHLDA2, CENPM, CLC, KCNK13, ADAM10, CD48, SLAMF8, SLAMF1, MICALL1, EXOC3L2, CALU, CCR3, STK17A, NCAPG, FAM111B, PLEK2, SV2A, CSGALNACT2, WDFY1, TP53BP2, PNP, CD7, MATK, KCNJ2, TPBG, SP6, IDO2, FCGR3A, TIPE2, REL, TMEM86A, SLC35E4, MIXL1, NRAS, DOCK2, ICOS, SLC2A3, SECTM1, ARHGAP11A, BRCA2, FZD10, DBF4, TFAP2E, SCG5, KCNG1, TET2, CDCA8, ITGA10, DLGAP5, BID, STK17B, IL2RG, SLC6A17, GFI1, CDH11, C16orf54, APLN, AGPAT5, FTH1, MMP7, PLXDC2, FBXO5, KLHL6, FZD2, CD19, SIRPG, PTBP3, IL18RAP, SH2B3, NPNT, CD300LF, IL2RB, TMTC3, EHD3, SIGLEC9, ASPM, SOCS1, NFKB2, PLAUR, BUB1, MEI1, IRF4, VDR, LIMK1, PLEKHG4B, CEND1, BCAS4, LGALS2, HLA-DPB1, BCL11B, TRIM9, ACTG1, TRAT1, CXCL5, STEAP1B, ICAM3, ITGAX, KNDC1, SLC29A3, AEN, FBLIM1, CD109, CCL24, GPR84, LRP12, PDPN, SFMBT2, ZSWIM6, P4HA2, THOP1, EBF4, MEX3A, SLA2, BATF, CD6, ITIH2, ARHGAP42, COL11A1, CHST11, CCL2, GLIS3, TMEM71, STRA6, TNFAIP3, ESCO2, CENPI, FGF5, ADAMTS14, CYP7B1, TBXAS1, IL26, SIGLEC12, BRIP1, NECTIN4, GPM6B, SEC14L2, SEC24A, CHST1, ELFN1, SOX11, XRCC2, PIF1, MXD1, C3orf80, NEDD4, KIF20A, ANP32E, MT1G, UBA6, ACOD1, MXRA5, NRG1, VMO1, OLR1, CATSPER1, P2RY6, ACP5, VSIG1, TPM4, MCHR1, ST18, C3orf52, LRRC59, LRRC55, PDCD1, SPN, VASP, ZDHHC13, SLC12A8, MEGF10, IVNS1ABP, KIF18B, ST3GAL2, R3HDM4, EDNRA, MPEG1, CDK5R1, CCR5, GEM, SACS, MIMS1, FIBCD1, MYO1B, PRELID1, CD2, CCL11, IL17F, H2BC8, CDC25C, CTSK, BACH1, CD300C, ASPHD2, ST8SIA2, BMPR1B, SERPINB8, CD300A, NREP, RFX8, SIPA1L1, CYP2S1, UBE2J1, KNSTRN, PGF, FGD6, HGF, RGS10, NUAK2, CHST15, RNF175, TNFAIP6, TICRR, TEAD4, CD200, GNA15, CHI3L1, IFI30, PRDM8, PI3, UBE2D1, ICAM1, CAMK2N2, CD40LG, CD3D, TNFRSF19, ARHGAP22, GPSM1, DMXL2, SEMA4D, PDE7A, AJAP1, S100A8, RUMY4, PADI2, CBFB, DOK3, PRKG1, SKIL, LETM2, ZNG1E, EFNB3, TRPS1, CBARP, ALOX15, DIO2, GZMA, TLR6, SLC4A8, AIF1, PFKFB4, NLGN4X, ARRB2, CERK, TP53RK, SLC28A3, P3H4, SNAI3, IL27, LY9, TTC39B, DPP4, ARL4C, SLC16A6, FGD1, SH2D1A, SH3GL3, MTF2, KLHDC7B, HSH2D, BMP8A, TMEM108, TRPA1, PLAU, TAGAP, ENC1, ZNF124, ARHGDIB, IL12RB1, CHEK1, CCL3, NETO2, CD3E, SH3TC1, MTFR2, SUSD3, GPR162, LCP1, ZBED4, CCL22, ZNF215, MAP3K7CL, CD22, GNB4, TET3, CREM, ACTR2, SPC25, DCP2, CDCA3, PILRA, ZAP70, PHTF2, HOXD10, RIN2, LILRA1, CXCL16, SIPA1, ABL2, SAMD14, FAP, CENPN, B3GNT5, IDO1, HSD17B2, PACC1, POPDC3, H2BC11, NFKBIE, CEBPE, TRIM67, EVI2B, SIT1, XPO6, TCIM, SRC, TRAF4, CXCL8, MROH9, FPR3, LCK, CIT, CDK18, NELL1, NR6A1, AIM2, CLEC4D, GLDC, ABCB4, SIX4, PKIB, TNIK, VAV1, GSTO1, KIF20B, KLHDC8A, RAD51AP1, TMEM38B, ERCC6L, IRF1, E2F3, MUC12, ATP6V1B2, SGO2, ADAM8, INAFM2, HCLS1, OLIG2, DAZL, NAGS, PPIF, SEC24D, SEMA4A, SPINT1, KDELR3, RHNO1, KIF4A, LHFPL2, FJX1, KIF26B, POPDC1, CSMD2, RCC1, UBASH3A, MMP1, PRRX1, KIFC1, ZNF831, RNF19B, SYK, RIN1, CD300H, ADGRG3, LZTS1, PRKCA, IL31RA, CELSR1, CAMK4, CDC7, RGS1, CTPS1, PRRC1, GFPT2, PITPNM1, GMFG, MS4A1, GSDME, SMYD3, SPATA13, DEPDC1B, PROB1, ATXN1, GLT1D1, SLC5A5, FANCA, NPTX2, FMNL1, KDM6B, ETV4, HEPH, KIF18A, HAVCR2, MXD3, NTMT2, SIGLEC10, E2F7, GPRIN1, TPMT, TNFRSF18, SULF1, RAB33A, ANLN, CENPE, CLEC11A, SPRED3, PTPRJ, HPSE, PPP1R14C, PNPLA1, OSCAR, MPP4, SGPL1, TNFSF14, CYP27B1, RESF1, DCBLD1, CSF2, TRAF1, CD69, COL6A5, HPRT1, SPI1, ASF1B, H2AC25, LAD1, PLA2G7, NRIP3, MZB1, C1orf162, LHX2, IGSF21, SDC1, B3GNT2, GPR18, CREG2, GSAP, GK, CMTM2, ITGAV, GPRIN3, ENAH, STXBP2, SPATC1, KPNA2, HSPA13, LOXL1, PLEKHB2, JAK3, GPR35, RECQL4, ABCC4, HMGA1, TRPC6, ATAD2, SPIB, SLC8A1, TPX2, DDIAS, CNR2, PTPRC, ARL11, HRH4, B4GALNT4, ENTPD1, KIF21B, KCNAB3, SLC35F2, CD37, RIT1, GPR174, INHBA, MCTP2, TFRC, LIF, TDRD6, CARD16, GINS2, RAB11FIP4, JPT1, FOLR3, PTGS1, ARF4, SKA1, CHPF2, DOCK10, CCL5, ARSI, ERFE, ABRACL, MYT1, GPR132, WTAP, TRPV4, SLC12A6, RHOH, THBS2, MYD88, PTPN6, ADAM19, PITX1, H2AC11, CXCL9, SLC9B2, PIM2, AZIN2, ETS1, P2RY13, GBGT1, CAMK2A, TLR1, IL7R, FMNL3, HECW2, THEMIS, GUCY1B1, RAB15, ZC3H12A, P2RY10, SHCBP1, PIK3R5, POU2AF1, F12, SAMD11, FANCB, CPNE7, CDR2L, ACP3, LAPTM4B, LTBP1, HEPHL1, ELOVL2, FCER1G, WAS, STK10, SLC7A7, DEF6, H2AC13, SH3PXD2B, COL23A1, TIMP1, KCTD15, HLA-DQB1, FAM110A, TRIM59, COL4A1, ESM1, ARHGAP11B, SFXN1, SH3BP1, S1PR4, FMO1, BEND3, INSM1, GREM1, HLA-DPA1, CYFIP2, AMD1, SLC6A12, PLEKHN1, RELB, GPR176, PBK, SGIP1, SALL1, CENPU, ITGAL, ROR2, DNAJC22, IPMK, LPXN, CENPO, CIAO2A, TLCD3A, CLSPN, CASP3, RAI14, FCGR3B, CD226, RHOG, ZNF200, IL1R2, DYSF, HMGA2, SLC22A15, PARVG, GPR31, WFDC1, CCL4L2, SPOCK2, TREM1, ELF4, FEN1, CLEC6A, H3-3A, CCRL2, RBL1, BMP2K, WIPF1, DEPDC7, FKBP11, SLC4A7, TNFRSF10D, TUT7, SORL1, ALDH18A1, TOP2A, MYO10, CCR7, PLEKHO1, GJC1, ARSJ, CTSS, FYB1, CHN1, GBP5, BDKRB2, SRD5A1, TMEM92, CYB5R4, FOXM1, DLEU7, ANKRD44, FCGR2A, ARL5B, IGDCC4, WNT5A, IQGAP3, GLT8D2, ADAM12, BRWD3, ELOVL4, PANX1, EML4, SUSD6, KREMEN2, TNIP3, POU2F2, GMIP, RARB, CCNA2, TNFRSF13C, LRRK2, GUCY1A1, SIGLEC15, TUBA1C, ADA2, MEX3B, LSM11, C1QTNF6, TMEM123, EFHD2, MAPK6, HMSD, NRXN2, ABHD2, TTLL4, COL27A1, ITGA4, NDC80, EDEM1, PRR11, PSD, LILRA2, PASK, KBTBD8, GNGT2, CIBAR2, LACC1, ADGRE3, PTTG1, C19orf38, IL1A, CCNB1, TMEM208, TPM1, ETV6, LRCH4, EPHB1, NLRC4, NEK10, FAM171B, NXN, LAT2, ST6GALNAC5, LYSMD3, TLR2, TMEM26, ADAMDEC1, SMC4, WNT7B, PSTPIP2, ITM2C, CLIP2, SEMA7A, TASL, FOXP3, PRPS2, RP2, ATP6V0D2, ADGRE2, SIRPA, CD83, ICAM5, PDC, HMCN1, SRPK1, SAMSN1, CDC45, FDCSP, HMMR, MICB, GBP1, WWC1, CD27, PRR16, FGR, RHBDL3, GRAMD1B, MYO1E, ZNF697, OSBPL3, TIFAB, SYNJ2
Column: DataSheet5.xlsx-Up_fat-ensembl_ID

Genes (1701): MYT1, CSK, FOSL2, KLHL42, PBK, DISP2, PDLIM4, ZSWIM4, SEC24A, SIGLEC9, ANGPT2, KCTD17, SPINT1, ITGAV, ABCG1, TREM2, RGL4, TPM4, TTK, LAT2, NIBAN1, LMNB2, GMIP, MMP13, CDCP1, TMEM71, PLEKHG4B, ENO2, ZNF124, DDX60L, ADGRG5, ADORA2B, FBXO5, ELOVL4, SERPINE1, PTBP3, GPRIN1, LILRB4, IKZF3, MSC, BMPR1B, P3H4, TLR10, ALOX15, FZD1, ITGB2, HS6ST2, LRFN5, SULF1, GZMA, ATP6V1G1, TCF19, NLGN4X, GALNT5, GDNF, PLAC8, GPSM3, HLA-DMB, PHLDA2, TMEM156, GPR19, CPNE7, GBP5, TIPE1, H2AC11, CYTIP, RAB34, CD3E, WDR76, TRPV2, FMO1, DENND2B, HSD17B2, BDKRB2, STEAP1B, MYO10, NLRP12, ITGA5, PALD1, RUMY4, SP6, IGSF21, S100A12, TDRD6, UBE2D1, ZBP1, RIBC2, PSD3, FCGR2A, GLIPR1, TIPE2, KCNJ2, RASSF5, PRDM1, PKIB, LY9, CCR2, H2AZ1, S100A9, ITK, POC1A, RIN1, TPMT, SLC12A8, KIF14, ZNF469, CDC45, TRIB3, PHTF2, BDNF, ASCC3, ARSJ, MDGA1, GUCY1B1, ARPC5, MFAP2, TICRR, MYBL2, TRPS1, KNSTRN, PDLIM3, ABHD2, JAK3, CBLN2, DCBLD1, CD93, SEC23A, NUP210, TMTC3, LPXN, UPP1, AMD1, HLA-DPB1, SLC4A8, GZMB, PIK3AP1, ZDHHC19, UBE2S, CCNB2, CASS4, AURKB, BCL11B, C12orf75, STXBP5, B3GNT5, LOXL2, CKAP4, KIF20A, CAPZA1, NAT1, SFMBT2, AK5, ASAP1, ASPHD2, MMP3, FAM167A, FERMT3, TLR8, APOBEC3B, FJX1, RDH8, CDX1, ARMC9, CXCR1, KLHDC8A, VAMP8, IKZF1, DLEU7, ESPL1, EBF4, CXCR4, ICOS, CDCA2, FAP, ST18, HFE, CD40LG, TAGAP, H2AX, IL18RAP, CCL7, ADGRG3, FAM111B, XRCC2, SPATA13, GPR31, ORC6, CD82, EEF1AKMT4, DOCK8, DRAXIN, TGFBI, C1orf54, TMEM191C, CEACAM3, MYO9B, SLC7A11, TMEM233, IER5, MB21D2, APCDD1L, UBASH3A, CCL22, GBGT1, BUB1, RELT, TRPC6, MMP9, SLC22A4, APOBEC3A, TLR1, RHOH, CEBPE, SLC2A3, R3HDM4, GPX8, CREM, GPM6B, CTSS, SNX20, CGAS, STRIP2, KLF16, THEMIS, PITPNM1, RAB15, CIP2A, OLIG2, PHLDA1, PLK2, RAB23, COL27A1, NUP58, NPC1, KIF18A, CXCR3, SPRED3, BRWD3, LHX2, ELFN1, GJC1, KNDC1, LIMK1, TREM1, RBL1, ARF4, CIBAR2, PRPS2, C3orf52, UBA6, LAMA1, LILRB3, STRA6, HAS1, CD276, KIF20B, CNR2, ADGRE1, OR2I1, ZAP70, ADAM12, TLR6, HAPLN3, CD200, ZWILCH, GJA5, CCBE1, WDFY1, EHD3, DPP4, ACP5, ST3GAL2, SPC25, LTBP1, QPCT, FMNL1, ADAMTS6, FOXM1, OIT3, SLAMF6, SMC2, TBC1D8B, HCAR3, SLC35F2, FOXF2, RCC1, CKS2, ADTRP, EPYC, ORC1, CD72, IL4R, HSD17B6, TYROBP, TRPC4, TIGIT, POSTN, CREB5, MARCKSL1, FSD1L, SMOX, FGF5, GBP1, MS4A6E, SLC6A12, IL18, PRKCA, CHST2, P2RY13, CD207, HOMER1, STK17A, CTLA4, TUT7, HECW2, DOK3, MMP14, MIMS1, RELL2, CCL8, TMEM108, KCNA3, DBF4, GINS1, SMYD3, KMO, PTPRC, CXCR6, LILRB1, ADAT3, SLC22A15, C16orf54, SOCS1, TMEM92, HMOX1, TMEM158, TRIM59, HMCN1, CD53, SCARF2, CCNF, REL, GFPT2, IFNLR1, TMEM87B, GINS2, GNA15, BCOR, HLA-DOA, PLA2G7, CCL3, TBC1D10C, SPINK1, SERPINA1, CD177, CD226, HTR1B, CLIP2, CYP7B1, GAP43, LSM11, ASGR2, IL1A, POU2AF1, ZSWIM6, GPR35, ADAM28, CDC25A, IL1B, SIRPB1, HSPA13, MAD2L1, SIX4, DDIAS, LILRA5, FANCB, KCNMB1, MYO1B, MICAL2, CLXN, CENPA, NETO2, SGO1, LGALS2, SBNO2, PAPSS2, CXCL16, PRDM8, BICD1, MEX3A, SH2B3, HYLS1, BAX, MT1G, LAMB4, LHFPL2, C1QTNF6, RAMP1, IRF5, HMSD, ATP6V1B2, JPT1, SLC29A3, TMED3, LRRC25, RUNX2, OPRL1, PGM2L1, SIGLEC10, PRMT8, FSD1, ARHGAP9, CSF2RB, PFKFB4, PTGS1, PELI1, PIF1, CD274, PPAT, HOMER3, ALDH18A1, PODNL1, IL23A, DRC11, ENTPD7, GSAP, LAYN, GPRIN3, TOP2A, HOXD10, BRCA2, CKAP2L, CSF3R, SGPP2, GPR84, DOCK10, AGMAT, MYO1F, DNAH11, UCK2, ZC3H12A, RIPK2, C4orf46, GTSE1, CDKN2D, TPX2, BCL2A1, NFKB1, ETV4, MZT1, MAD1L1, GTSF1, SLC8A1, PGF, SEZ6L2, PPP1R17, FPR2, FKBP10, SLAMF8, ADAMDEC1, UBE2T, KIRREL2, KREMEN2, FBLIM1, BRIP1, H3-3A, FN1, GNB3, DLGAP5, SV2A, C19orf38, FPR3, IVNS1ABP, KCNN4, IL7R, MFSD12, LACTB, RFLNB, RASSF2, TG, AURKA, CD300H, P4HA3, GLDC, MTF2, CLSPN, ZNF281, LAPTM4B, PTPRN, CD37, MEGF10, CD79A, BLM, AMPD3, TNF, TP53BP2, PRELID1, TNFRSF10C, HOXB9, CENPH, SLA, ARHGAP30, KCNG1, CYLD, CD19, DYSF, KCNK9, SLC20A1, LMO7, CD27, CD3D, EDEM1, TDG, CACNA1E, PLAUR, APBA2, PTGDR, AHR, PRSS21, CAMK2A, FDCSP, MND1, RIN2, ATP6V0B, RMI2, FANCD2, PRR16, SIPA1L1, CDR2L, ADGRE3, ETV6, RHNO1, CDCA5, BARX1, FZD2, SLC6A13, TES, JAML, KIF18B, TLE4, CREB3L3, CMTM2, H2BC9, LZTS1, NPTX2, PRKG1, CRACD, MXD1, F12, HEPH, MACROH2A2, PAPLN, CENPL, PI4K2B, SLC6A6, MTHFD2, CYTH4, SIGLEC12, BNC2, KIAA1549L, PILRA, DNAJC22, MPZL2, ARRB2, RAD51AP1, SLC11A1, CXCL5, SH3PXD2B, ARSB, PTPRJ, HLA-DRB1, SLAMF7, ARHGAP42, VSIG1, NETO1, KRAS, LACC1, RAD54L, VAT1L, ITGA10, RUFY4, PLXDC2, NLRP2, MYBPC3, NRAS, CXCL3, VASH1, PAG1, BCL2L11, C18orf54, ITM2C, SEPTIN6, SLC7A5, ABTB3, IL24, MUC12, RASAL3, ASF1B, FAM171B, TNFAIP3, SHMT2, MYD88, H2AC13, PREX1, LILRA4, FGD6, COL3A1, NAGS, NUDT11, PRR7, GSDME, GPR68, PEAK3, CMTM6, IL19, BCAT1, BICDL1, SERPINB7, PTPN1, CYP2S1, TREML2, IGLON5, TNFRSF18, DOCK5, PPIF, E2F8, FOLR3, ZNF367, CDCA7, CALU, FBN2, NTMT2, FBXL19, SH2D1A, DYRK2, IKBKE, AIF1, STK17B, SLC6A11, TRIP13, SYK, KIF4A, CHST15, PPT1, PPP1R18, CENPK, UCN2, PKM, SALL1, SNAI1, P2RY14, RAI14, SCIMP, POLQ, EPHX4, IRF1, GSTO1, EVA1A, TLCD3A, FAS, CAMK1G, NOD2, SPHK1, LILRA1, SUSD6, AGPAT4, POPDC1, CCDC150, MCM10, IL2RB, HS3ST3B1, SLC9A7, SLC9B2, SNAPC1, CRTAC1, SYT5, CPNE5, CCL1, HS3ST3A1, RGS18, CCN4, DNAJC9, CD109, NEDD4, ICAM5, TRPA1, LYN, ATP6V0D2, RP2, TNFRSF13C, RACGAP1, LAD1, FYB1, ACP3, ARHGDIB, BARD1, HCK, MEX3B, TMEM86A, IPMK, KCNAB3, CXCL10, FMNL3, HAS2, NXN, TFRC, PHACTR1, LYZ, HSPA6, MTHFD1L, TMEM123, ZDHHC20, PANX1, MPEG1, PSMB9, SCG5, ANLN, CDC20, PNP, SLC16A3, DEPDC7, RELB, ERO1A, LAPTM5, TRPV4, TEAD4, HCLS1, MAPK13, COXFA4L3, OCSTAMP, PTPN7, PLEK2, NUF2, ACTG1, RASGRP1, BEND3, CHSY3, CREG2, DGKH, HS3ST1, ITGA2, PSTPIP2, PDE7A, P3H1, FOXL1, SGPL1, BRCA1, PRKCB, SPATC1, LCP2, MBOAT7, CCL4, MAN2A1, CHST6, CCL20, RGS4, KDELR3, SELPLG, FNDC10, TTLL4, RAD51, MYO1G, TOR4A, TTYH3, SLCO5A1, EPHB1, GALNT6, MREG, TGFBR1, SASH3, CDC6, IL13RA2, S100A8, CNN2, TEDC2, MATK, EXO1, MMP10, CENPI, CASP3, GNA13, ELF4, ARL11, CEP55, LY6H, RTN4RL2, S1PR4, DOK2, TRIM36, NDC80, FKBP11, PRAC1, CLEC19A, SLC46A2, CYTL1, MCOLN2, CDK18, SEMA4D, CCDC88A, LTB, AJAP1, LKAAEAR1, MNMIP1, SDC1, CENPM, HOXD13, AOC1, OPN3, ALOX5, ETS1, TNFRSF19, ZNF710, SH2B2, TYMP, PCLAF, KCNJ15, C5orf34, DOCK2, RUBCNL, SEMA4A, ZNF486, SP140, CXCL1, TNIK, SEPTIN3, CDK1, NIBAN2, BIN2, CD300LB, NCF1, SAT1, RARB, LRRC55, LITAF, HSPH1, MELK, CBARP, APOBEC3G, NR6A1, SAMD9, WWC1, MRPS24, MMP8, GBP6, SACK1D, SMCHD1, ALOX5AP, ADAMTS14, FAM20C, DENND1C, POPDC3, NUAK2, GUCY1A1, CD84, ANKRD44, FHAD1, SPOCK2, MKI67, ARL5B, NECTIN4, MGAT4A, AREL1, LAMP3, WDHD1, HRH2, NLRP3, ADAM10, S100A3, AGPAT5, SFXN1, KIF24, CD300LF, CAPG, CHRNA5, LIF, TPM1, SLC5A5, CXCL6, MERTK, ZBTB32, EFNB3, IL17RB, IL31RA, COL5A2, SORL1, EVI2B, GPR18, SKA3, FRMD6, PLIN3, COL11A1, SEMA7A, HHIPL1, HSH2D, PTPRE, HMGA2, MCTP2, SOWAHD, CCR4, FZD10, PASK, DIAPH3, GLT8D2, MBP, BUB1B, CAPSL, BATF3, HPSE, PCNA, CLDN14, DEF6, FCGR3B, GAL3ST4, AIM2, TCF7, HASPIN, SLC30A4-AS1, LINGO3, CEP170, SLC7A7, SLC17A9, CSGALNACT1, FAM91A1, GREM1, LILRB2, SH3TC1, ITIH2, NCAPH, CEND1, APOBR, MEIS3, HLA-DPA1, RNF19B, DOCK4, ARSI, SLC25A37, ABCC4, MIXL1, WNT7B, P2RY8, VMO1, HLA-DQB1, DKK3, CD3G, ITGAX, NREP, MT1F, SPP1, RGS10, SRPK1, DACT1, CXCL9, FFAR2, LCK, KCNJ6, SLC16A10, CTPS1, CCNA2, BCL3, BCL2L14, CTSH, EML4, ACOD1, TMEM26, FAM78A, MS4A1, CCRL2, VASP, TDO2, NRXN2, EXOC3L2, STIL, ACTR2, KIFC1, SIRPA, AOAH, SLC22A1, B3GNT3, THBS2, COL22A1, TIFA, SSX2IP, FTH1, ADA2, NDE1, TLR2, PGM2, CYFIP2, COL6A5, DCP2, SERPINB9, ADAM8, RAB31, ANP32E, SAMSN1, LIMK2, CDCA3, NPNT, DTL, ORAI2, GDF15, HMGA1, SOX4, KIF23, SMIM13, FHL3, GLIS3, UNC13D, AMPD2, TMEM132A, SLC31A1, HAVCR2, TFPI2, SIPA1, E2F1, IFI30, GPSM1, IL6R, GCH1, ERMN, DSE, PI3, TCIM, LMNB1, SPAG5, ACOT11, ZMYND15, TRIM9, SHISA2, POLR3D, RECQL4, TNFRSF12A, THEMIS2, GRAMD1B, CDCA4, RIT1, FCER1G, APLN, CSF2, CARD11, SYN1, WNK3, P4HA1, CD7, STXBP2, FUT7, CORO1A, GRAMD1A, WTAP, WIPF1, HKDC1, DONSON, CCL3L3, IQGAP3, CAMK4, CENPO, GNGT2, CLC, VMP1, NFKBIE, STK10, LRCH4, FERMT1, POU2F2, BIRC3, HELLS, ZNF93, CYP27B1, CD300C, PPP1R14C, UGT3A2, CHI3L1, ZNF267, PIM2, HMMR, P2RY6, ARHGAP11B, CDCA8, STX3, PARVG, NAT14, ST8SIA2, BMP1, ENTHD1, ATAD5, MXD3, GPR65, MICALL1, SNAI3, COL6A3, PRMT6, TNFRSF1B, TWSG1, N4BP2, PTK7, CHD1, KNL1, SERPINB8, BCL11A, ZNF215, COL23A1, PPEF1, CHPF2, HEPHL1, BLK, MMP7, ERFE, FASLG, FAM110A, SPATS2, PDCD1, FGFR4, SLAMF1, FEN1, SAPCD2, RCC2, WDFY4, IL1R2, KDM6B, E2F3, KIF11, ABCB4, TRIM67, IL26, PLEKHO1, ROS1, IL27, GJB2, DIO2, BMAL2, DMXL2, PAEP, SDS, CANT1, ECT2, PPM1E, LXN, NDP, SLC12A6, PITX1, LOXL1, RRM2, MCHR1, ARHGAP11A, PKMYT1, GEN1, MSANTD3, RPS6KA1, BMP8B, ETV7, CHST1, SPC24, SHCBP1, SLC30A7, PDE4B, ABL2, TMEM263, RFLNA, SIGLEC15, C1QL2, TULP1, ADGRE2, MLLT11, ABHD17C, LETM2, UBE2J1, GJA1, FZD3, ISG20, GMFG, ZBED4, TNFRSF10A, KYNU, WAS, GMNN, CST6, CCDC85C, SPOCD1, POLE2, PTGS2, SLC28A3, RHEBL1, MROH9, CTSK, TSHZ3, SPI1, EPOP, CARD16, GLT1D1, MMP1, MAPK6, TNFSF14, TRAF3IP3, NEK2, E2F2, RMI1, PI15, RAB27A, ATAD2, HGF, OLR1, PPP4R4, AMZ1, TCEAL7, SPN, CHST11, GPR183, IKBIP, PPFIA2, COL24A1, MAGED1, GNB4, COL7A1, DNAJC5B, SPIB, KRT3, HRH4, CRLF3, TNFSF11, CD300E, HIF1A, LILRA2, SRD5A1, CCL24, SMC4, HAMP, MS4A14, COL4A1, ATXN1, SGTB, VAV1, NCOR2, CACNA1C, KIF26B, CELSR1, CDK5R1, CATSPER1, KPNA2, CA12, BMP2, UBE2C, NSUN7, C17orf100, RUNX3, PNPLA1, SLA2, SLC6A17, GAS2L3, CDC7, FSCN1, FANCA, SLAMF9, AGAP2, MARCKS, WFDC1, SRGN, CCNJL, BGN, PADI2, ELOVL2, ZNF831, SEC14L2, SAMD14, TMEM154, ATP2B1, DCSTAMP, ENAH, TBXAS1, RAB5IF, ST6GAL2, TMEM217, SLC25A19, DEPDC1, CTSB, CLEC4E, ERN1, SPTY2D1, CD6, BACH1, BID, OLFML2B, SH3BP1, ZWINT, CHN1, DEPDC1B, AKAP6, NLRP6, ICOSLG, PDC, FKBP7, SUCNR1, PIK3R5, LAG3, SGO2, CCDC102B, NLRP7, SUSD3, ANKRD22, ABCC3, RAB13, INSM1, FLVCR2, NEFM, TMEM38B, NCF2, ABRACL, ZNG1E, IDO1, EDNRA, RAC2, LAMC3, CD80, BIRC5, STMN1, ACTR3, PTPN6, ASPHD1, TIMP1, LEF1, MMP12, GAPT, CDH11, KCNJ10, PTPN22, MYO1E, LRG1, MINAR1, WNT2, TRAT1, IER3, CXCR2, NLRC4, C1orf162, TET3, CD5, SLC38A5, B2M, OSTC, TRPC3, SLC36A4, KLHDC7B, RALGPS2, C3orf80, GPR161, MZB1, SINHCAF, NLRC3, DNAJC12, ARHGAP25, RNF175, SIX2, AQP9, ARHGAP22, CST1, CLEC2D, SPDL1, LYSMD3, VDR, FCAR, HJURP, PDPN, DUSP5, TNIP3, UNC5B, TACC3, AUNIP, TTC39B, WFDC2, PSD4, CCR7, GPR132, RUMY2, CLEC5A, TIFAB, IL1RAP, TROAP, GCA, GK, ITGB8, CHSY1, ICAM1, HPRT1, ACY3, UHRF1, CLEC4D, ENPEP, NEIL3, LY75, ROR2, VCAM1, PRRC1, NFAM1, NRG1, SIT1, PRRX1, GPR174, DNA2, KLHL6, SLC38A1, INHBA, F2RL1, RAB33A, PSRC1, CXCL8, RHBDL3, TSPAN11, MCM4, TNFAIP6, TAP1, CENPE, ST6GALNAC5, COL10A1, MTFR2, CCL11, TNFRSF10D, TMEM52B, MAP3K7CL, KCNK13, CERK, SAMD11, FCRLA, ST8SIA4, ICAM3, SOAT1, ASPM, CD48, LRP12, IL1RN, PLK4, GNPTAB, ST14, TET2, SLC4A7, MEFV, TK1, H2AC25, RHOG, CENPW, SYNJ2, CD52, FPR1, E2F7, MSX2, PRR11, IL4I1, TMEM208, TYMS, DOT1L, TNFSF15, GPR176, FCGR3A, CCL4L2, NCEH1, PDLIM7, FANCI, ADAMTS4, RESF1, SPATS1, BCAS4, EZH2, ITGA4, CD44, CLEC7A, HLA-DQA1, RNF149, PLXNC1, NCS1, BAZ1A, ERCC6L, CEP135, P2RY2, SIRPG, CD22, PLEKHB2, IL12RB1, PIK3CD, GPR3, KIF2C, SOX11, PSD, MMP11, CXCL13, POGLUT2, RGS19, SRC, ZDHHC13, HLA-DRA, RIPOR2, DAZL, TP53RK, KLHL2, TCAF2, SPIN4, B4GALNT4, TNFRSF9, ATP13A3, CIITA, S1PR3, SH3GL3, NCAPG, EFHD2, KIF21B, CENPN, PPFIBP1, COTL1, HMGB3, TBC1D7, TGFB1, DUSP2, SPRED1, SLC1A2, CCR5, FGR, LMAN1, CAMK2N2, IL2RG, TPBGL, TMSB15A, ITGB3, PIK3CG, KIF15, TMPO, H2BC11, PLEK, IGDCC4, ADAMTS3, SLC35E4, PMAIP1, NEK10, LCP1, TPBG, TCIRG1, INAFM2, PROB1, SBSN, RTKN2, KCTD15, C5AR1, IDO2, CD300A, TMEM119, SLC2A6, KLRB1, LRRC59, INCENP, MPO, ADAM19, TBC1D2, CLEC11A, IL17F, WDR62, NRIP3, OSCAR, GEM, BRSK1, AZIN2, ZNF697, OSM, P2RY10, NT5DC2, CCNB1, ATP2A3, SH2D2A, MPP4, MPZL3, MEI1, B3GNT2, TRAF4, PLK1, LRRK2, LIMD2, ETV1, GPR162, BMP2K, MXRA5, TASL, CST7, CHEK1, SKA1, ALCAM, CD2, RFX8, CSF3, PLEKHN1, P4HA2, CCL5, MYCL, MICB, FGD1, SHROOM2, MAPKAPK2, PCDH17, OXCT2, NCCRP1, CCL2, ESCO2, PIMREG, METTL1, ENC1, DAPP1, BDKRB1, SMCO4, NFE2, SELL, XPO6, TUBA1C, HAGHL, ITPRIP, PACC1, FIBCD1, IL21R, ITGAL, NCAPD2, BATF, SPINDOC, NELL1, RASGRP3, PRR5L, BNC1, GFI1, C17orf107, CD86, PDGFA, LIPN, OXTR, CYBA, OSBPL3, MANF, TSPAN5, SLC25A24, CENPU, CH25H, SGIP1, WNT5A, IRF4, AEN, CDC42SE1, CLEC6A, ARL4C, ZC3H12D, CIAO2A, ZFYVE16, SEC24D, KCNAB2, PROK2, NIN, TFAP2E, RAB11FIP4, ESM1, PTAFR, CKAP2, PLAU, CD83, CCNE1, CCL18, TFEC, FOXP3, CYB5R4, RGS1, GPR25, RPL22L1, BMP8A, ANPEP, TRAF1, CDC25C, CCR3, CIT, TMEM51, THOP1, EVI2A, SPAG4, CD69, SKIL, GPR171, PTTG1, LYSMD2, H2BC8, SLC16A6, SECTM1, JAKMIP2, CSMD2, LST1, ENTPD1, BMF, CD247, CDT1, CENPF, SACS, ZNF200, EME1, GPX7, B4GALNT3, PDCD1LG2, NFKB2, KBTBD8, CASP5, CBFB, ACAN, NAMPT, IL11, CSGALNACT2
Column: DataSheet5.xlsx-Up_fat-symbol

Paper: PMC12620202 (part 4 of 5)
